Gene lists read by software from the paper's tables and supplementary files (Rummagene). Names were converted to human gene symbols, whatever the organism studied; row order is not kept.

Genes (8): C12orf57, C9, C6, C3, C4A, C2, C7, C5
Column: 41467_2020_19344_MOESM7_ESM.xlsx-Cas9groups-Cluster; 41467_2020_19344_MOESM7_ESM.xlsx-Sequences-Cluster
Caption: (see “Methods”). In all, 9161 sequences having non-identical PI domains were found (Supplementary Data **4**)  Supplementary Data 4

Paper: PMC7606464
